Paper: PMC8108987
Source: Rummagene, which extracts columns of genes from supplementary tables. Genes are given as human symbols even where the study used another organism, and not in the table's order.

Column: Table_2.xlsx-Deletion-Gene_symbol
Caption: list of preserved and lost gene CNAs in grade II/III gliomas was provided in **Supplementary Table 2**  The preserved and lost gene CNAs in primary cells from GBM tumors  Click here for additional data file
Genes (460): UBTD1, NUTM2D, ZEB1, CAMK2G, FAM25G, RRP12, FRAT1, CDK1, BTAF1, NDUFB8, ARID5B, TAF5, NEUROG3, SYNPO2L, ANK3, PLCE1, OIT3, VSTM4, MMRN2, ADO, STAMBPL1, ZNF438, HECTD2, EIF5AL1, PGBD3, CYP2C18, HPSE2, HTR7, JMJD1C, CFAP70, OGDHL, CYP26A1, PLAC9, GSTO1, RGR, LRRC20, CYP2C19, SH2D4B, ANKRD30BL, COMTD1, SFR1, WBP1L, TRIM8, SAMD8, POLR3A, PPA1, BICC1, ABCC2, CCDC6, DYDC1, SLC16A9, INPP5F, SUFU, CHUK, DDIT4, RNLS, LRMDA, ENTPD1, TDRD1, EIF4EBP2, MSMB, FGF8, CACUL1, GRID1, PKD2L1, TP53TG3C, ADK, ELOVL3, NRAP, DDX50, SLC25A16, GSTO2, FAM204A, OR13A1, LDB1, EXOC6, CASP7, MTPAP, C10orf53, SHLD2, SLC16A12, LRIT1, TBC1D12, ZNF32, GDF2, TMEM254, CISD1, PAPSS2, FFAR4, NODAL, CTNNA3, NANOS1, SCD, BTBD16, IFIT3, C10orf71, DCLRE1A, ADRB1, OGA, TP53TG3B, MRLN, ZNF267, ZNF239, ATOH7, DLG5, PBLD, CCAR1, FAM149B1, WDFY4, WNT8B, ZNF503, CNNM1, SLK, MARCHF8, ANXA8, ANXA11, CYP26C1, ANTXRL, NPY4R, ACSM6, SAR1A, CCSER2, NUTM2A, SEC23IP, KIF11, BLOC1S2, PRKG1, ARHGAP12, PITX3, ATAD1, ALDH18A1, TIAL1, SNCG, ABLIM1, TNKS2, SMC3, ZDHHC16, HPS1, RHOBTB1, PCGF5, GOT1, AGAP6, GPR15LG, ATE1, CYP2C8, CHCHD1, TIMM23, MAPK8, ARMS2, FRAT2, XPNPEP1, NPY4R2, WASHC2A, DEPP1, KCNMA1, ZNF487, TCTN3, ZCCHC24, LRRC18, LDB3, NKX2-3, MCU, SLC68A1, AP3M1, COL13A1, FGFBP3, ANKRD2, DNA2, LIPF, PDCD4, SPOCK2, A1CF, PYROXD2, EPC1, MORN4, ZFYVE27, ERCC6, FAM241B, NUDT13, ZNF488, RUFY2, UBE2D1, HKDC1, NUTM2B, SHOC2, MARVELD1, CALHM1, SEC31B, RPEL1, TFAM, ANKRD1, AVPI1, SGMS1, IPMK, STN1, AGAP9, IFIT1B, CEP55, PDE6C, DKK1, LOXL4, IFIT5, NCOA4, FAS, DUSP29, FRMPD2, GHITM, HK1, FAM170B, AGAP4, PLPP4, SRGN, PTPN20, PCDH15, FHIP2A, CUL2, DENND10, PLA2G12B, ADD3, ASAH2B, BORCS7, SFTPA2, CUTC, NFKB2, NT5C2, POFUT4, SFTPD, SLIT1, RGS10, PIK3AP1, ALOX5, LYZL2, SORCS3, TMEM273, HELLS, TIMM23B, GRK5, PDCD11, TET1, TP53TG3D, GDF10, GLUD1, ATP5MK, PAX2, CWF19L1, MICU1, C10orf62, MAT1A, DRGX, TM9SF3, IFIT2, NOLC1, IDE, CXCL12, GJD4, AFAP1L2, BLNK, DNAJB12, LIPJ, ATRNL1, NHLRC2, DNMBP, FXYD4, PTEN, SEC24C, SFXN2, TSPAN14, SMNDC1, ZMIZ1, KAT6B, MRPS16, NRP1, MMS19, CCDC186, PCGF6, PPP3CB, BMPR1A, OPN4, PDLIM1, FAM25A, COX15, ADRA2A, RBP4, ZNF518A, CDHR1, CFAP43, DNAJC12, DDX21, EGR2, MYPN, ECD, FBXL15, NSMCE4A, ASAH2, ZSWIM8, ACTA2, CPEB3, LIPK, JCAD, PRDX3, PANK1, VDAC2, TP53TG3, CNNM2, PALD1, LRRTM3, TMEM26, DUSP5, PHYHIPL, SORBS1, TRUB1, SLC25A28, FRA10AC1, CALHM3, TLL2, RBM20, R3HCC1L, RPS24, MACROH2A2, MSS51, LIPM, CDKN2B, TSPAN15, ERLIN1, KLLN, RASGEF1A, PLEKHA1, AGAP5, PRXL2A, PARD3, KCNIP2, TYSND1, GPRIN2, NRG3, FZD8, ZNF22, ZNF485, CYP2C9, VWA2, ANKRD22, ARHGAP22, PLEKHS1, TACC2, AS3MT, SIRT1, TACR2, SFTPA1, VCL, SUPV3L1, NEURL1, SFRP5, ZNF365, VPS26A, GPAM, SH3PXD2A, GFRA1, NPM3, HNRNPH3, CUEDC2, ZFAND4, TMEM72, DNTT, CC2D2B, C10orf95, NPFFR1, CDKN2A, HHEX, SLC35G1, EIF3A, RAB11FIP2, FAM25C, ADIRF, PPRC1, HERC4, BAG3, HTRA1, IFIT1, HNRNPF, MXI1, LIPA, ZWINT, ANAPC16, CSGALNACT2, PARG, STOX1, RBP3, NRBF2, CCNY, ASCC1, FAM13C, NDST2, MYOZ1, ITPRIP, ANXA8L1, NOC3L, ARHGAP19, CFAP58, CREM, ARMH3, GBF1, CALHM2, PGAM1, PRLHR, FGFR2, KIF5B, MYOF, COL17A1, INA, KIF20B, SYT15, CABCOCO1, KIFBP, CH25H, BBIP1, ACTR1A, LRIT2, ITGB1, PLAU, AIFM2, ENTPD7, RET, P4HA1, PSD, HOGA1, RPP30, CHAT, RASSF4, MBL2, WASHC2C, HIF1AN, RTKN2, CYP17A1, LCOR, SVIL, SLC18A3, MINPP1, LIPN, EXOSC1, CCDC7, PPIF, MAP3K8, MARCHF5, OPALIN, ANXA7, PI4K2A, MCMBP, WDR11, REEP3, USP54, LGI1, WAPL, CPN1, CCDC172, CCNJ, SFXN4, PPP1R3C, ARL3, HPS6, DNAJC9, DYDC2

Column: Table_2.xlsx-Amplification-Gene_symbol
Genes (589): NRF1, OR2A5, TNPO3, YKT6, PARP12, SGCE, MRM2, NUDT1, INHBA, DNAJB6, HGF, IFT56, SOFU1, HOXA9, TMEM140, IMPDH1, HILPDA, CNTNAP2, PEX1, OPN1SW, ELMO1, HOXA6, LRRC61, KLHL7, CCZ1B, CREB3L2, LRRC4, CCZ1, EPDR1, ITPRID1, NPSR1, UBE2H, GGCT, GUSB, INMT, TMEM139, ZNF862, CFAP69, ABCB4, MEST, STEAP4, EXOC4, CDK6, ZNF467, RBM28, FKBP6, KRIT1, UBN2, PON1, HNRNPA2B1, ABCB5, SEMA3C, RBM33, COXFA4, PRSS37, BRAT1, EPHB6, STK31, MTPN, LEP, UMAD1, NUDCD3, ZP3, HOXA5, FAM220A, HTR5A, FAM133B, SNX8, UBE3C, MLXIPL, OR2A25, BUD23, DYNC2I1, POMZP3, SFRP4, DYNC1I1, HUS1, RAPGEF5, SEPTIN7, ZNF679, GTPBP10, TEX47, RNF32, CNPY1, EIF2AK1, KDM7A, ARL4A, CDCA7L, OR6V1, SUN3, TYW1, REPIN1, UBE2D4, FAM221A, GARS1, HOXA1, AHR, BMPER, C1GALT1, ANLN, SPMIP7, GNGT1, FKBP14, EN2, ABCB1, TMEM176B, SLC13A4, ZNF107, GARIN1B, TRIM50, NSUN5, PTPN12, ZNF12, VKORC1L1, SPMIP1, SP4, NOBOX, MNX1, ASL, GRM3, GARIN1A, GIMAP8, IGFBP1, INTS15, ANKIB1, ZNF713, URGCP-MRPS24, NACAD, SKAP2, NT5C3A, EVX1, CALN1, CD36, STEAP2, HOXA2, EZH2, PODXL, ARHGEF35, PRPS1L1, MAGI2, PAPOLB, SRI, SLC37A3, ZNF425, ATP6V0A4, TRA2A, HOXA4, AUTS2, AKAP9, PIP, DDC, GNG11, IQCE, OSBPL3, GCK, TAS2R38, PLXNA4, HDAC9, OR9A2, CLEC2L, SLC29A4, PRSS1, SMO, ZNF800, SLC35B4, AKR1B15, GRB10, FZD9, NOD1, WIPF3, ZNF777, GSAP, BZW2, RAC1, UPP1, SAMD9, RARRES2, BRAF, MINDY4, TMEM243, SEM1, PSMA2, ZNRF2, ZNF282, MALSU1, CBX3, ZNF273, AQP1, CDK13, CEP41, MRPS17, BBS9, PCLO, SEPTIN14, POU6F2, DMTF1, OR6B1, AGMO, ANKMY2, ZYX, CRPPA, JAZF1, MTERF1, SUGCT, SPMIP4, SP8, CTAGE8, FZD1, TNS3, GALNT17, NUP205, LRRC72, VPS37D, MIOS, SMKR1, MKLN1, TPK1, CCM2, CHRM2, GIMAP1-GIMAP5, TMEM209, OR2A12, COL1A2, KEL, SBDS, KLRG2, ARHGEF5, FSCN1, UPK3B, IKZF1, TBX20, VWC2, GIMAP4, TAS2R60, PPIA, TMEM270, TYW1B, AGBL3, PTPRN2, INSIG1, TCAF2, LUC7L2, MGAM, ETV1, MGAM2, ADCY1, AIMP2, CPVL, OCM, ZNF727, STK17A, GIMAP5, CDC14C, ACTR3C, CREB5, TMEM176A, HOXA11, KBTBD2, CASD1, RSPH10B, CLDN12, TAS2R40, MRPS33, GNAT3, LANCL2, THSD7A, GLI3, LRGUK, HOXA13, ACTR3B, TMED4, OR2A2, ZNF117, TRIM24, FERD3L, CCDC136, GATAD1, HYCC1, IGF2BP3, SEMA3E, NUP42, FOXK1, VSTM2A, GCC1, NPC1L1, RPA3, TMEM248, CTAGE15, ZNF775, NPY, OR2F2, STEAP1, CYP51A1, TAS2R39, SOSTDC1, ERV3-1, TRPV6, GSDME, C7orf25, BAZ1B, USP42, ZNF138, KLF14, FAM180A, TAS2R5, WIPI2, NXPH1, HERPUD2, CCT6A, MATCAP2, PHKG1, SSMEM1, HECW1, PURB, CRCP, SLC25A40, CLCN1, BPGM, ASB4, FGL2, COL28A1, OGDH, DENND2A, RAB19, RSBN1L, KRABD3, FSCN3, AGR3, MTURN, GRM8, PON3, OR9A4, TRIL, KIAA1549, MRPS24, SNX13, LSM5, RBAK, PAX4, CHCHD2, POM121, CTAGE6, RP9, XRCC2, OR2A14, HOXA3, ELAPOR2, VPS41, CARD11, POLR1F, SAMD9L, SSC4D, DLX5, CPA2, RUNDC3B, GIMAP2, NME8, MAD1L1, AKR1B1, FBXL18, SUMF2, WEE2, CNOT4, STRA8, ADAM22, OR2F1, GLCCI1, TMEM106B, ABCA13, TMEM196, ZNF736, ATP6V0E2, ZNF746, BLVRA, HIBADH, LFNG, CUL1, FIGNL1, NIPSNAP2, CCDC126, STRIP2, GIMAP6, FLNC, GPNMB, TAS2R41, MPLKIP, IGFBP3, GNAI1, TMEM213, MEOX2, OR2A7, GHRHR, CLEC5A, TAX1BP1, CRHR2, STMP1, PRSS2, KDELR2, LRRD1, ADCYAP1R1, STX1A, CPA5, GSTK1, C7orf33, AMPH, GRID2IP, DNAJC30, SVOPL, NUPR2, DAGLB, CYCS, ZC3HAV1, GIMAP1, METTL2B, AOC1, RALA, ZPBP, CHST12, ABHD11, PDE1C, TMEM178B, TAS2R4, NFE2L3, CYTH3, MACC1, PLEKHA8, CLDN4, AGR2, MRPL32, PRR15, DTX2, PHTF2, COA1, DPY19L1, KCNH2, CDK14, ZNF479, PON2, CALCR, CLDN3, TSPAN33, AKR1D1, RADIL, PKD1L1, TARP, AHCYL2, URGCP, TWIST1, HOXA7, TTYH3, BCL7B, KLHDC10, TFPI2, FAM131B, ESYT2, FMC1, SNX10, PSPH, PMS2, PDK4, ZNF398, EIF3B, CALD1, RABGEF1, FKBP9, PEG10, POM121L12, SDHAF3, PRSS58, GRIFIN, RSPH10B2, EGFR, CYREN, AVL9, SCIN, YAE1, WDR91, PHF14, ZMIZ2, DENND11, RBM48, PRRT4, CHN2, LMBR1, NCAPG2, TBXAS1, SDK1, TOMM7, ADCK2, NOM1, TSPAN13, ARF5, CPA4, ZNF316, TNRC18, GNA12, GPR141, DNAH11, CAMK2B, NDUFB2, IRF5, SEC61G, PAXIP1, TSGA13, SEMA3A, MKRN1, ACTB, ZNF680, EPHA1, PDIA4, ZNF853, ZNF735, CASP2, GIMAP7, ANKRD61, CTAGE4, BET1, ATP6V1F, ICA1, FMC1-LUC7L2, DGKI, DGKB, TBL2, AOAH, NPVF, C7orf57, CROT, METTL27, ZC3HAV1L, H2AZ2, ZDHHC4, DDX56, TAS2R3, ZNF804B, VPS50, VWDE, CPA1, CHCHD3, TMEM60, PPP1R17, CCDC146, SND1, AKR1B10, KCP, AP5Z1, PPP1R9A, HOXA10, NEUROD6, STARD3NL, RNF216, ZNF783, ZC3HC1, DLX6, HIPK2, SCRN1, COPG2, AGK, OR2A1, SLC25A13, COBL, TRPV5, DPP6, DBF4, VIPR2, SSBP1, ZNF212, IL6, CACNA2D1, SEMA3D, RAMP3, PTN, ZNF716, AMZ1, RBAK-RBAKDN, CALU, MMD2, LOC728743, FASTKD4, EEPD1, STEAP1B, MYO1G, ZNF786, TPST1, SHH, ITGB8, VOPP1, HEPACAM2, OR2A42, TCAF1

Column: Table_1.xlsx-Deletion-Gene_symbol
Caption: than 30 passages. Each tissue-primary cell pair all have similarities greater than 95% ( **Supplementary Table 1**)  The preserved and lost gene CNAs in primary cells from grade II/III gliomas  Click here for additional data file
Genes (1987): PHTF1, COX6B2, CACNA2D2, ZBTB48, PUSL1, KPNA6, ROR1, SLC5A9, RAVER2, DPRX, GP6, ARTN, SCP2, RCN3, DIPK1A, RBM6, MYBPC2, ZNF320, PLPP3, MMEL1, STX12, KLK11, GDAP2, HFM1, CEACAM1, TMEM234, TRAPPC2B, SDF4, CLC, CLIC4, ALPL, PIH1D1, PTPRH, FYB2, DHCR24, RAD54L2, SMIM12, AMT, AKT2, KCNAB2, CALML6, PAQR7, CD177, ZNF160, LILRA1, TTLL7, MCU, DENND2C, ZNF260, TMEM145, CCDC61, AMY2A, ALG6, LRRC38, MBOAT7, FCN3, JUN, VRK3, PLA2G2F, PPIAL4G, ZNF611, C19orf73, IL12RB2, COX7A1, TCIRG1, ZNF233, TP53TG3C, TOMM40, KIR2DL1, NPAS1, UBA2, DVL1, FBXO17, TPRG1L, RNF225, ZNF805, ARHGAP29, TTF2, CKM, ZNF749, EBNA1BP2, FIZ1, ZNF683, KIR2DL3, IQCF3, ALDH3B1, USP1, HCST, ERCC1, HENMT1, TRIM63, PRAMEF5, SPOCD1, CPT2, TRIM62, ARIH2, RBM15, URI1, MUL1, C1orf52, FFAR2, ACY1, APOC1, CLCA2, ZNF175, KLK15, SF3A3, S1PR1, GPR88, MTF1, C5AR1, ELSPBP1, TRIM28, ZNF865, ZNF792, U2AF1L4, SPTBN4, BCAT2, ZNF436, MTFR1L, C19orf12, SBSN, DNAJC9, MAGOH, DHX34, ZNF222, TNNI3K, GPBP1L1, CAPNS1, RBM42, RAD54L, SETSIP, SHISA7, OXCT2, ABCA4, ZBTB17, EYA3, CCER2, KIF17, MARK4, TNNT1, TREX1, DNAJB12, AHDC1, DPY19L3, PPIH, LHB, CEACAM18, FAAP20, NLRP11, AADACL3, CENPS-CORT, TAL1, FAM151A, RUNX3, CTRC, DBT, TBX15, CCDC27, ZNF577, PRAMEF14, MECR, TMEM51, CYP4A22, GARIN5A, SPSB1, PALMD, ZNF304, CACHD1, PPIAL4A, FUT2, CLSTN1, TMEM86B, CD53, RIMKLA, SLC45A1, PTCH2, SNRPD2, LCK, PRAMEF15, EXTL1, C1orf141, DHDH, MAP3K10, MANEAL, IP6K2, UPK1A, FPGT, COQ8B, PPT1, PSG3, AP3M1, BRSK1, P4HTM, KPTN, C1orf185, CACNG8, GNL2, SIGLEC11, USP54, DHRS3, RFPL4A, CCDC71, OSCP1, SIGLEC7, IGFLR1, SLC26A6, C19orf81, NCMAP, TLR9, RPS6KA1, LILRA5, ZNF845, LGI4, GMFG, NAPA, DYNLT5, AKR7A3, STIL, SLC44A3, WDR6, DFFB, TUSC2, RBP7, PCBP4, RCAN3, MIER1, PADI2, P3H1, HMGB4, PNKP, SLC35A3, ZNF45, GPR157, ACAP3, BSDC1, ZNF274, ZDHHC18, SLC25A24, C1orf94, POC1A, KDF1, IGFL3, OSCAR, ZNF8, PNRC2, ZNF526, NKG7, ASPDH, CPTP, PADI6, HIVEP3, ID3, NPHS1, KYAT3, EFCAB7, OLFM3, NME6, NAT14, AK2, ZNF528, AHSP, BICRA, PDCD2L, CEPT1, SYNPO2L, ST7L, ERVV-1, CNR2, RSRP1, ADPRS, RTCA, ZNF223, GNG12, NUDT19, C19orf47, EPHB2, TYROBP, DOCK7, LSMEM2, LRRC4B, NFIA, ZNF610, FAM76A, ZNF446, SNRPA, UNC93B1, SLC30A7, MAST2, NT5C1A, PDZK1IP1, ARHGEF1, CGB5, ISOC2, STRN4, KLK3, EXOC3L2, SVBP, CCDC106, LILRB2, ZNF841, RSPH6A, TLCD4, RPL18, TYW3, DMWD, MAP3K6, TSLIG3C, MOB3C, CGB1, SLC7A9, TENT5C, FBXW12, PHLDB3, SIGLEC10, CYB561D1, POLR2I, CYP4B1, BCKDHA, DALRD3, IGFL4, ST6GALNAC3, PNMA8A, RER1, ZNF71, ZIK1, SIGLEC8, LAIR2, VN1R1, HES5, IFRD2, MED8, MIGA1, SEC22B, EXOSC5, PLEKHF1, GSTT1, TMA7, ATRIP, NANOS2, RASSF1, LTBP4, INTS11, PLA2G2E, BMP8A, PIGK, CDCP2, FAAH, ZNF600, NHLH2, SLFNL1, PTH2, PPFIA3, GJB3, DLL3, TRAIP, GJB5, TMEM82, CCDC9, SYNGR4, SNX7, ERF, AP2A1, RPS16, MOV10, LAPTM5, ZNF665, GARIN5B, NDST2, HMGCL, ZNF234, RHCE, ZSCAN18, CABP5, LRRC40, LILRB4, DEDD2, PPP1R13L, SLC9A1, FOXA3, ST3GAL3, ARHGEF19, PTGFRN, NMNAT1, LYPLA2, POMGNT1, ZNF382, FUCA1, GNB1, VSTM2B, B3GNT8, ZSCAN5A, NBPF8, TRAPPC6A, CAMK2N1, TMED5, DNAAF3, CEACAM19, GLIS1, USP4, TULP2, STRIP1, ACTMAP, BCL2L12, DR1, DACT3, ERICH4, PPP1R12C, GRWD1, HAMP, ZRANB2, ZNF875, RNF123, CAMP, GMPPB, SEMA3F, TCEANC2, ERVV-2, ABHD14B, FCGRT, NEGR1, ADAMTS19, PER3, PAK4, ZNF773, INPP5B, CALM3, SH3BGRL3, LIN28A, TCEA3, APEH, PLXNB1, STPG1, THRAP3, NBPF3, USF2, HRC, NBPF1, ZNF793, SFN, CEACAM7, NLRP13, ZNF813, PRMT6, RUVBL2, SSC5D, GBP5, ZFP69B, ABHD14A, GCLM, HPCAL4, GBP1, EPS8L3, ZNF570, B4GALT2, WNT2B, NDC1, PTOV1, CD33, DNAJC16, SBK2, CEP89, DMKN, PARP3, RNF207, SEC24C, AMIGO3, TMEM50A, ZNF181, GNAI2, MRPL20, SRSF4, TRPM4, WTIP, FHL3, PLEKHG5, IMPDH2, ALDH16A1, LAMB2, AMY1A, LDLRAD1, MFSD2A, CGB2, LSM14A, TAS1R3, PLEKHM2, FOXD2, POLR1G, UQCRHL, CA6, ZNF578, TAF13, FAM167B, DMRTB1, SPACA4, ZNF582, ZNF420, CNN3, GALE, GADD45A, CEACAM5, SLC71A1, GIPC2, EMC1, CHKA, IL4I1, ETHE1, KIR3DL2, RUMY2, RPL29, WARS2, TSHZ3, ZNF836, TENT5B, FBL, MAB21L3, AK5, VSIG10L, CAMKV, LPAR3, LENG1, ZNF761, FAF1, RPS5, IL11, ZYG11A, HTR1D, C1QC, ZMYND12, CHIA, PRX, TP53TG3B, ZNF155, ZNF329, PARK7, GPR61, AKR7L, CLCNKB, ZSCAN5B, TRIT1, GJA4, CADM4, PSG1, RHD, SORT1, ZNF350, ZNF428, ZNF544, KLK7, PGM1, AMPD2, ACOT11, AKR1A1, TMEM240, TNNI3, LYPD5, GBP6, COL16A1, TACSTD2, CRX, LGALS4, COL9A2, ALAS1, KIAA0319L, CPLANE2, TRMT13, ZNF134, GRIK5, MXRA8, BCAS2, SH2D5, CHMP2A, MAPKAPK3, SELENOF, ARHGAP35, JAK1, PLEKHG2, TNFRSF9, SMG9, CD22, DUXA, MFAP2, ZNF837, VANGL1, CDKN2C, A3GALT2, PHACTR4, ARMC5, ERI3, ZNF525, ZSWIM5, ZNF30, KDM4A, PRAMEF10, COMTD1, ZNF524, HES2, DDX20, AGO1, TMCO4, RDH13, TNFRSF1B, MST1, UBL4B, DMPK, KMT5C, PRAMEF27, RUSF1, CCN1, MZF1, SLC1A5, LSR, TRABD2B, PLA2G2A, LIM2, ZC3H12A, RNF223, NR1H2, YRDC, MED18, ZNF628, SERBP1, LENG9, CENPS, EPN1, CARD8, PHC2, MYBPHL, KCNC4, LRRC39, PSG9, PPP1R37, ZNF567, NLRP8, NLRP9, AADACL4, LRFN1, ZNF691, TEAD2, HECTD3, SYCN, ZMYM4, MAP4K1, EPHX4, GSTT4, PSG8, PPP1R14A, ZSCAN4, SERTAD3, DIRAS3, DLGAP3, ZNF549, C1orf159, PRAMEF18, ZIM2, CD79A, PRAMEF2, C8B, KLK13, ADGRL4, XRCC1, FNDC5, PRPF38B, PANK4, LIN37, HAS1, SAMD4B, TGFBR3, ZNF576, ZNF264, TTLL10, LRRC8B, LILRB5, CEACAM3, SRRM5, PRKD2, FBXO6, FPR3, EPHA8, TMEM61, MYPOP, EPB41, GSTM4, ZNF404, SRSF11, ETV2, FXYD7, ZNF497, KLHL27, NBL1, NRAS, TNFRSF18, MICOS10, SYDE2, EPS15, PEF1, GPN2, THAP3, RNF186, HYI, ZNF331, TMC4, IQCF1, PTPRU, GPI, MICU1, FAM149B1, IGFL1, SSU72, CYP4A11, C1orf162, GBP2, LHX8, CISH, FRRS1, ZNF224, ZNF547, LGALS7B, KRABD5, C1orf167, SCGB2B2, GTF2B, AMPD1, PRAMEF22, VTCN1, ZNF587, PGD, ZNF235, CYP2A6, CD52, NOL9, SAMD13, SELENOW, RHOA, GNG5, ZNF780A, HOOK1, GPR153, ZMYM1, ZNF677, ZNF135, ZBTB40, SYCP1, TTC4, HAO2, ZNF302, BARHL2, KLK4, GSTM2, CFAP74, COL7A1, ATP5IF1, KIRREL2, PSENEN, ADORA3, PRKCZ, PIGV, PPCS, EML2, CDK11A, DFFA, ZNF584, ZNF267, ZNF180, FTL, LGALS13, HYAL3, ZNF132, DNAJC8, YIF1B, GYS1, SIGLEC12, SACK1E, PLAU, DNASE2B, QRICH1, ACP4, PRMT1, EVA1B, RCC1, KCND3, RCC2, C5AR2, ZNF843, FLT3LG, ARHGAP33, WDTC1, CACNG7, REG4, LRFN3, SIGLEC6, ATXN7L2, VN1R4, USP33, FFAR1, KCNK6, AURKC, PLD3, ATPAF1, RSPO1, PPIE, ADGRB2, MINAR2, HIF3A, ZNF416, BEND5, LIN7B, TMEM278, GRIN2D, USP24, HNRNPR, LGALS16, NADK, FOXD3, PLEKHN1, GBP7, ZNF551, FBN2, LURAP1, DEPDC1, MST1R, ZNF599, ITPKC, IFI6, CEP104, PINLYP, FPR1, SIPA1L3, ZNF569, CYP2F1, NDUFA3, DDOST, DKKL1, HNRNPUL1, POLD1, OVOL3, H6PD, KIR3DL1, RABAC1, SPOCK2, MORN1, LEPROT, EIF4G3, OTUD3, SLC25A33, ZNF534, CSF1, ZNF850, C1orf146, TSHB, C1QTNF12, NKAIN1, ZNF256, PTGFR, LILRA4, UTS2, FOXE3, SIGLEC5, LACTBL1, SNRNP40, TM2D1, COL8A2, CELA3A, PSG2, LRRIQ3, ZNF432, ZNF284, MAGI3, USP48, MAN1C1, MANF, NDUFS5, HEYL, SBK3, SLC2A5, MCOLN3, C1orf210, PTPN22, CSMD2, ELAPOR1, ZNF112, RUMY4, LOC391322, UBXN11, PATJ, PSMD8, F3, CAPZB, COX6B1, KAT6B, RPS8, KANK4, EVI5, SRRM1, MAMSTR, HPDL, NDUFS8, CASZ1, C1orf122, GALP, STMN1, MICOS10-NBL1, TTC39A, LMTK3, RBM15B, SIKE1, SYNE4, LIPE, GPR3, GRIK3, WDR88, VCAM1, ZNF613, MYOZ1, ZNHIT6, C19orf18, ZNF701, PLPPR5, PARS2, MED29, RNPC3, SIGLECL1, XKR8, DIO1, NICN1, SERINC2, KIF1B, PLEKHA4, INSL5, NUDC, ZNF579, SFPQ, AGAP5, ALDH4A1, ZNF221, DDIT4, LIG1, HMGN2, TMEM160, MASP2, TMEM147, BTBD8, SLC16A1, DNAJB4, DRAXIN, LGALS7, MEIS3, LGALS14, TSSK3, AJAP1, CROCC, CFAP276, TAF12, SGIP1, WLS, ATP13A2, CELA2A, PPP1R15A, HNRNPCL1, RHOC, QPCTL, KIR2DS4, ECHDC2, DNTTIP2, ALX3, KCNA7, CD37, ZNF503, NTNG1, YTHDF2, C1orf216, GNAT2, KCTD15, GGN, NBPF6, RAP1A, RERE, SPHK2, ASCC1, MIIP, IRF3, ECE1, TAS1R1, ZNF154, HSPBP1, THEMIS2, TTC9B, LRRC7, ACTL8, LAIR1, IGLON5, CLDND2, ESPN, TMEM222, SLC35D1, ZNF697, CD101, NUP62, PEX10, PRAMEF4, RHBDL2, KIR3DL3, CCDC30, HSD17B14, NTF4, ZNF667, ST6GALNAC5, RPS11, CHI3L2, KLK14, BEST4, FABP3, NOVA2, DPYD, CTPS1, EIF3K, PLK3, IGSF21, PRKACB, LRIF1, ECD, VDAC2, ECH1, PRRG2, APLP1, ETFB, NFKBIB, GPSM2, PSMC4, ZNF649, WDR47, ZNF575, ISOC1, GBP4, ZNF784, LRIG2, MNMIP1, DNAI3, ZNF296, BCAM, ZNF418, NHSL3, EXO5, GNAI3, PPM1N, DUSP29, RABGGTB, CLCA1, KCNA2, CLCN6, HSPB6, AXL, BCL10, APOC2, ZNF471, CLCC1, SHISA5, GUCA2A, TMEM53, IGSF3, ZNF565, C8A, ZNF589, SLC1A7, PROSER3, MYOM3, YARS1, ODAD1, SLC25A20, GSK3A, PGLYRP1, GPR4, PEG3, NFYC, CYB561D2, CELA3B, ASAP3, HNRNPL, RPE65, ITGAD, DUSP7, DCDC2B, ABCD3, NASP, ANKRD13C, CHD5, MRPS15, CHSY3, ZNF585A, CLASRP, RRP9, GARRE1, PTP4A2, CACNG6, C3orf62, PRPF31, PRKCG, NLRP4, COL11A1, INKA1, HSD3B2, SDHAF1, KLK2, DRAM2, PLA2G4C, VAV3, MYCL, ZNF573, DDAH1, SLC25A34, IQCC, AMY1C, ZNF324, LRRC8C, CEACAM16, VN1R2, ZNF226, TRNP1, EEIG2, UBE2M, NAPSA, TARM1, KDELR1, ZNF83, CFAP57, HMGCS2, GFI1, SYMPK, TXLNA, ZNF460, ZNF607, PPP5C, ZBTB32, UQCRC1, NPPB, SAMD11, RAB4B, DYNLT4, SCN1B, NBPF4, LILRB1, TMEM54, FNDC7, IFI44, SLC30A2, RTN2, KLK5, CYP2B6, PDE4DIP, AUNIP, PRAMEF17, SDHB, TFAP2E, TEX264, SCMH1, MRPL37, C1orf50, HP1BP3, IRGQ, CD58, SULT2A1, PRAMEF33, SMPDL3B, MTF2, NBPF9, AIRIM, TLCD4-RWDD3, GNG8, MIB2, AK4, ZNF527, ATP4A, ZNF283, KDM1A, ZNF780B, FGF21, CNKSR1, CLEC11A, AHCYL1, BCAR3, ZFP30, RPA2, TP73, PRAMEF7, CCNP, ZSWIM8, ZNF473, ARMH1, IQCF2, ZNF616, TMEM59, ANKRD27, SLC38A3, ZNF146, ZNF480, PAX7, TPRX1, C1QA, JOSD2, PSG6, SMIM17, POFUT4, USP29, KLC3, YBX1, GBP3, MUTYH, FGGY, SRSF10, MRTO4, CTH, CGB3, ZMPSTE24, PFKFB4, FAM43B, WDR87, PAF1, CELA2B, TMEM238, PRAMEF9, PRKAA2, TNFRSF4, CRYZ, AGTRAP, PRAMEF19, INKA2, VWA5B1, SYT6, SPINT2, SLC7A10, NCCRP1, TMEM115, FGR, LMO4, CDC25A, SLC5A2, B3GALT6, DOCK3, EHD2, IFNLR1, FNDC10, DCAF1, SLC35E2B, BTBD19, PADI3, CDC20, ERRFI1, MSH4, PVR, EID2, FAM110D, AGL, HSPB7, BMP8B, E2F2, CLCNKA, GAPDHS, ZSCAN22, RPL22, SCNN1D, ZNF543, C1QB, UQCRFS1, RPL5, PINK1, NPHP4, TIMM50, OMA1, RRAGC, DENND2D, C1orf174, PPP3CB, SRARP, IZUMO2, PLCH2, LRP8, TSPAN1, DNAJC6, ZNF772, ZC3H4, LRP3, ZNF644, ANGPTL3, LAMTOR5, TMEM69, GJA9, RAB42, IQCF5, PLA2G2C, TMEM39B, ZNF417, ACP7, UBE2S, ZNF614, CCDC97, SZRD1, LRRC41, RASGRP4, AMY1B, AP2S1, TMEM35B, MIA, SLC27A5, RUMY3, PAFAH2, SLC44A5, RPL28, ZNF776, PRDM2, ZNF362, MEGF8, NEXN, SAE1, TBC1D17, ZIM3, EXOSC10, SDC3, RPAP2, PCSK9, OSBPL9, SYTL1, IFT25, SYT5, ALKBH6, TP53TG3, PLA2G2D, MAD2L2, TTC34, MTOR, ZNF566, KLHL21, SMAP2, GIPR, NOC2L, TMEM201, ZNF28, ITGAM, ZNF606, MACF1, ENO1, IL23R, RBM5, SELENON, CITED4, LENG8, ZNF470, CFAP144, TAS1R2, RGS9BP, TEX46, NBPF20, ASB17, KHDRBS1, TESK2, FAAP24, U2AF2, UBE2J2, IQCF6, ZNF587B, SEMA3B, IRGC, FBXO44, DNAJC11, NLRP2, MCOLN2, SNRNP70, FPGT-TNNI3K, CCDC51, KLHDC8B, TARDBP, ZNF790, PLA2G12B, ZBTB45, IFI44L, TWF2, CMPK1, MAP7D1, WDR3, CYP2A13, UCN2, RLF, LYPD4, PSG5, RASIP1, ZNF816-ZNF321P, CAMK2G, AGO3, SERTAD1, AGBL4, AKIRIN1, ERCC2, PTAFR, CDC7, GPATCH1, ZNF593, ZNF808, SPEN, IRF2BP1, SIX5, ZNF574, CLPTM1, CYTH2, SYF2, ZFP28, ACTN4, ZNF225, ATP6V0B, OVGP1, TMEM269, S100PBP, SIRT2, IGFL2, TRIM45, AMY2B, KRTDAP, RPS9, VAMP3, FKRP, ZNF880, KNCN, HIPK1, TRIM33, CDA, TMEM150B, KLK9, RPF1, TMEM167B, FBLIM1, ATAD3C, ZZZ3, UBE2U, FUBP1, NLRP7, ADK, SIGLEC9, HES3, NTN5, PLAUR, FXYD1, CLSPN, EPHA10, DNAI4, OLFML3, SHANK1, RSBN1, HYAL1, PAFAH1B3, GRHL3, MATN1, TMEM190, TINAGL1, TAFA3, GSTM3, TMEM200B, POU3F1, DCLRE1B, C19orf84, LILRA2, PTPRF, ZNF814, PTGER3, VWA1, SLC22A15, RFPL4AL1, TMCO2, ZMYM6, TRNAU1AP, CLCA4, TTC22, PLOD1, MYSM1, FCAR, TMEM125, HEMK1, PDPN, CDHR4, ZNF230, GPR32, SPATA6, LYPD3, FBXO42, PEPD, RPL13A, AGO4, ACADM, HYAL2, ISG15, RBBP4, TNFRSF14, SMIM1, EID2B, SLC6A16, MROH7, KLK12, DMBX1, UQCRH, ZNF571, RNF11, HNRNPCL3, DDI2, ZNF536, PRKAR2A, TBCB, CAMTA1, GJB4, TNFRSF25, ZFP82, SLC2A1, ZNF583, HS2ST1, DYRK1B, DMRTC2, NLRP12, MTHFR, ZNF585B, ZNF17, ZNF415, CFAP70, IL22RA1, ZNF548, PIK3CD, ELAVL4, CASQ2, PRAMEF11, P4HA1, PPP2R1A, LRRC8D, SARS1, ITGB3BP, LILRB3, C3orf18, DMRTA2, FBXO2, THAP8, BRDT, TP53TG3D, UROD, KAZN, RAP1GAP, CCDC18, KLK1, CATSPERG, APOC4, KIAA2013, GPX1, ZNF552, RPS19, HAUS5, GRM2, ARHGEF10L, SPINK8, FBXO46, PHF13, COX6A2, ATP1A1, NUMBL, SLC66A1, CHCHD1, HIPK4, MMP23B, NOTCH2, ERICH3, SPAG17, ZSCAN20, NGF, KMT2B, MON1A, PSG7, PSMB2, EGLN2, CORT, DNALI1, PRODH2, CYP4X1, GMEB1, IFFO2, SSX2IP, CNFN, CTBS, UBXN10, PRR12, ZNF581, LDLRAD2, PRAMEF20, ZNF765, NDUFAF3, ZNF383, ZFP69, CIROZ, DPH5, PTBP2, VPS13D, DHDDS, ADAM30, UTP11, HPN, CEACAM4, BSND, ELOVL1, COL24A1, CD164L2, PRAMEF13, C1orf87, ICMT, PHGDH, AGMAT, TSPAN2, MPL, POU2F2, ZNF227, CEBPG, CASP9, PDE4B, ZFP36, DISP3, CEACAM21, FUZ, CDC14A, ZNF787, ZNF461, DPH2, CA11, ZBTB8B, TIE1, LEPR, CAPN12, IFNL2, TEX101, FAM131C, PUM1, ZNF580, SNIP1, CAP1, ABHD14A-ACY1, SZT2, LRRC42, ACTRT2, BAX, NCR1, UBA7, FHAD1, IFNL4, EFCAB14, ATG4C, FCGBP, CCNE1, HSD3B1, RELB, CDCA8, ITGAX, CEACAM8, SELENOV, SLC6A17, SRM, PPM1M, VASP, PERM1, CDC42EP5, NFKBID, UBE4B, PSG11, DMAC2, NCDN, AKNAD1, USP19, TMEM52, CYP2A7, AMIGO1, CEBPA, ATP5PB, ZNF671, SULT2B1, MRPS12, TSEN34, NSUN4, YIPF1, SKI, ZNF568, CEACAM20, ELOA, ZNF347, CSDE1, EPS8L1, RNF220, ZNF546, LILRA6, NPPA, LILRA3, SIGLEC16, MKNK1, QARS1, WASF2, KASH5, TGFB1, CYP2J2, ERMAP, POP4, SH3GLB1, ZNF829, DBP, CHST8, NKPD1, ZNF615, GUCA2B, OPRD1, SYNC, MACO1, LUZP1, SARS2, KLHL17, ZNF530, CYP2S1, MYADM, ZNF468, EXTL2, NUCB1, PLA2G5, TFPT, ATAD3B, BLVRB, AGRN, DMAP1, TGFB1I1, KLHDC7A, ZNF326, PPP1R8, C19orf33, ZBTB8A, ZNF529, MYCBP, ZNF324B, CCDC24, HSPG2, SLC16A4, EIF3I, ZNF816, CATSPER4, PRDM16, ARID1A, HDAC1, PITHD1, CCDC163, RIMS3, GSTM5, PRAMEF1, WDR77, WNT4, CEP85, ATF5, ADM5, TEX38, OIT3, BBC3, TRAPPC3, MSS51, CDC42, GRAMD1A, ZFP14, A1BG, FPR2, ZNF345, ADGRL2, LEUTX, GPATCH3, CZIB, CCDC28B, IHO1, PTGIR, CIMAP2, FXYD3, EMC10, PPIAL4C, GLMN, TDRD12, WRAP73, MEIOSIN, HES4, TEKT2, AKR7A2, CLIP3, SPRED3, TMEM89, VSTM1, FUT1, ODF2L, MAG, SLC27A6, RNF19B, NOSIP, GPR62, MED25, PODN, L1TD1, SLC17A7, CCDC17, ZNF684, CD2, TSLIG1, RBMXL1, ZNF550, ACOT7, NOP53, PSRC1, EMP3, FBXO27, KCNJ14, KCNQ4, BCL2L15, CYB5R5, ZNF766, IGSF23, CIC, GNAT1, FOSB, CCNL2, MFN2, FFAR3, PIK3R3, OPA3, SUPT5H, RINL, CPT1C, BLOC1S3, TOE1, RHPN2, PADI1, KLK10, CGB7, TTYH1, GSTM1, ANXA7, KLK6, HCRTR1, FOXJ3, MARCKSL1, PABPC4, SLC8A2, BSN, NUDT13, ZNF444, GABRD, MRPS16, RPL11, CEACAM6, LZIC, B9D2, PKN2, AP4B1, CDK11B, PRAMEF12, SYT3, NECAP2, SASS6, STXBP3, PDCD5, SPIB, KIR2DL4, MYH14, RYR1, ZNF285, PRAMEF6, NCKIPSD, ZNF507, NLRP5, MEGF6, CLDN19, ZNF229, PDIK1L, CAPZA1, LRRC47, ZNF540, AZIN2, ZNF419, ANGPTL7, SIGLEC14, CFAP107, CYP4Z1, DPF1, WDR62, HPCA, PLPPR4, CCDC8, CTTNBP2NL, KLK8, ZNF586, EDN2, TCTA, ZNF835, PADI4, SPACA6, MAN1A2, AURKAIP1, AKT1S1, TMEM143, ANAPC16, WDR82, TMEM91, CBLC, NECTIN2, LDLRAP1, NOTCH2NLA, SAMD8, TNFRSF8, MMACHC, HTR6, FAM229A, SHKBP1, ATP1A3, CELSR2, SYPL2, NPRL2, ZSWIM9, IFNL3, IFNL1, APOE, KCNA3, ATAD3A, UBIAD1, ALG14, PPP6R1, CIMAP3, ANKRD65, EFHD2, CTU1, PROK1, SLC2A7, CELSR3, GFY, PRAMEF8, ZNF211, CGB8, CNOT3, SPATA21, KIF2C, ARHGEF16, PRR19, EIF2B3, BCL3, LSM10, SLC6A9, KCNA10, KCNN4, STK40, KCNC3, VCL, HNRNPCL2, PPM1J, SSBP3, ZSCAN1, DAG1, CIMIP7, FAM187B, IZUMO1, PSG4, NR0B2, TSKS, KLF17, ZNF541, ZMYND10, DAB1, FNBP1L, RRAS, ZCCHC17, INAFM1, UBR4, CSF3R, CTNNBIP1, SESN2, PSMA5, PRDX1, RWDD3, GEMIN7, CXCL17, FOXO6, FXYD5, ZNF114, IPO13, EPHA2, PEX14, PRXL2B, NIPAL3, IP6K1, PNMA8B, SCAF1, CRYBG2, MEAF6, BSPH1
